Paper: PMC3781056
Source: Rummagene, which extracts columns of genes from supplementary tables. Genes are given as human symbols even where the study used another organism, and not in the table's order.

Column: pone.0075601.s003.docx-0-Kinase
Caption: **Table S1**  The specificity of 1-NM-PP1 in a kinome scan. The activity of 1-NM-PP1, along with 178 known kinase inhibitors, was profiled against a panel of 300 recombinant human protein kinases at a concentration of 0.5 µM in the presence of 10 µM ATP. Data were extracted at a cut-off of <50% residual kinase activity from the Kinase Inhibitor Resource (KIR) online tool (http://kir.fccc.edu/). The kinase activity was determined using a radiometric HotSpot assay which directly measures kinase catalytic activity toward a specific substrate.(DOCX)  Click here for additional data file
Genes (16): BTK, CSK, EPHA1, EPHA2, EPHA4, EPHA5, EPHA6, EPHB1, EPHB2, EPHB3, EPHB4, FYN, PTK6, RET, TNK2, TXK
